Paper: PMC6559337
Source: Rummagene, which extracts columns of genes from supplementary tables. Genes are given as human symbols even where the study used another organism, and not in the table's order.

Column: mmc1.docx-0-Gene_Symbol
Genes (42): SIRT3 FOXO1 SIRT1 FGF2 SMAD2 COL3A1 RPS6 IRS1 PPARA IGF1 RAF1 PPARG SMAD3 COL6A1 MTOR STAT3 FGFR1 PDK4 FGF1 MAPK14 JUN RPS6KB1 COL5A2 PRKAA1 IGF1R AKT1 INSR COX5A COL6A2 NRF1 FGF9 COL1A2 MAPK8 CCN2 STAT1 FGF6 MYC TFAM COL1A1 COL5A1 AKT2 FGFR2
